Paper: PMC9992663
Source: Rummagene, which extracts columns of genes from supplementary tables. Genes are given as human symbols even where the study used another organism, and not in the table's order.

Column: 41467_2023_Article_36862.nxml--ID
Genes (31): ACE CAMK1D CARMIL1 CLCN6 CPEB4 CSK CSTPP1 CTSZ EDN3 FAM3B FES HAUS8 LPL MBTPS1 MRI1 MTHFSD MX1 NPPA NT5C2 NTN5 OPRL1 PSRC1 PTP4A3 RALBP1 RPL28 SERPINB6 SIDT2 SLCO3A1 SULT2B1 TNNT3 ZBTB46
